Paper: PMC9539766
Gene lists read by software from the paper's tables and supplementary files (Rummagene). Names were converted to human gene symbols, whatever the organism studied; row order is not kept.

Column: fphar-13-946602.nxml--Gene_symbol
Caption: validate the binding of OMT to 20 important target proteins which are shown in **Table 3**  Affinities and amino acid sites of ligand-protein detected by molecular dockingABL1ALBARCASP3ESR1GRB2HSP90AA1HSP90AB1JAK2LCKMAP2K1MAPK14MAPK8MDM2NR3C1PRKACAPTPN11RXRASRCSTAT1
Genes (20): AKR1B1 AKR1C2 ALB APOA2 AR BACE1 BMP2 CA2 CASP7 CES1 CFB ESRRG KIF11 MAPK10 MAPK8 MMP3 NQO2 PIM1 PPIA STS

Column: fphar-13-946602.nxml--Ligand
Genes (20): ABL1 ALB AR CASP3 ESR1 GRB2 HSP90AA1 HSP90AB1 JAK2 LCK MAP2K1 MAPK14 MAPK8 MDM2 NR3C1 PRKACA PTPN11 RXRA SRC STAT1
